Paper: PMC11916923
Gene lists read by software from the paper's tables and supplementary files (Rummagene). Names were converted to human gene symbols, whatever the organism studied; row order is not kept.

Column: v1.xml-Table_1-Virus_capsid
Genes (39): DARS1, DDX17, EIF5A, FXR2, G3BP2, HNRNPU, ILF3, MTDH, NIFK, NIP7, NOP2, NOP56, NPM1, NUCLEOLIN, PABPC4, PPAN, PWP1, RPL12, RPL13, RPL13A, RPL14, RPL17, RPL18, RPL18A, RPL19, RPL21, RPL22, RPL23, RPL23A, RPL24, RPS11, RPS13, RPS14, RPS16, RPS2, SRPK1, SRSF1, XRCC5, YTHDC2
